Paper: PMC4740502
Gene lists read by software from the paper's tables and supplementary files (Rummagene). Names were converted to human gene symbols, whatever the organism studied; row order is not kept.

Column: pone.0148117.s002.xls-Bilan-Unnamed_0
Caption: Raw data—Sahraoui_RTQPCR_Biology.(XLS)  Click here for additional data file
Genes (9): ATP2A2, HIF1A, ICAM1, IL6, MYH6, RYR2, SLC8A1, TNF, VCAM1
